Gene lists read by software from the paper's tables and supplementary files (Rummagene). Names were converted to human gene symbols, whatever the organism studied; row order is not kept.

Genes (120): ETV5 CIITA ETS1 MLXIPL MITF STAT6 ELK1 SMARCA4 MAX FOS HDAC1 CCNT1 ONECUT1 MYB RCAN1 STAT3 HLX NFATC2 MAFG SIN3A WT1 HIF1A NKX2-1 SPI1 SOX11 ATF2 MNT FBXW7 FOXC1 PRDM8 KDM5B WWC1 MAFK IRF8 FOXP3 JUN ERG ATF6B TAF1 NRL SP1 MAFF FOSL1 MYCL RSF1 FOXO3 GFI1 HOXA1 TSC22D3 ARNT RUNX3 TP73 HOXC6 CEBPA SIN3B SNAI1 ZBTB17 GTF2H4 MYC TOB1 POU2F1 CTNNB1 MED1 ASCL2 NKX3-1 FOXI1 SPIB HNRNPK KLF6 SMAD4 ILF3 CREBBP SATB1 TWIST2 FOXM1 SMARCD3 GATA1 CEBPB KLF2 EGR2 HMGA1 HNF4A TFEC ECSIT BCL6 MYCN PAX5 TFEB FOXC2 IRF6 TCF7L2 HIF3A NUPR1 TFDP2 CUX1 EP300 EBF1 ZHX2 PPARGC1A HEXIM1 HTT PPARGC1B NFKBIA SRF VHL MYBL1 PAX3 FOXO1 TFAP2A EPAS1 TFAP4 TAF10 TBXT TP63 TP53 RUNX1 RFXANK SKI SP3 TF
Column: elife-39598-supp3.xlsx-Sheet1-LIVER
Caption: List of the transcription factors predicted to be significantly activated in the liver and brain of NPC1 KO mice compared to WT.The transcription factors and respective p-value is indicated. Transcription factors labelled in red were found to be significantly involved in both liver and brain of NPC1 KO, and thus selected for further analysis

Genes (152): NFKBIE SP3 SIM1 PURA CEBPE TSC22D3 IRF2 HDAC2 CREBBP CEBPB SPI1 HLX PIAS3 NFE2L2 JUNB MYCN CREB1 RELA NFKBIA DEK NFATC1 HOXA1 MSC NFKBIL1 NFKBIB CEBPA HSF1 IRF4 SMAD4 ANKRD42 JUN CALR NFKB1 NKX2-3 HOXA2 ID3 CNOT7 IRF7 SATB1 SREBF2 EGR1 RCOR1 PRDM1 SP1 TCF7L1 PAX6 ZFP36L1 IRF5 TRIM24 STAT3 YY1 SPIB CCAR1 E2F1 TP53 ETS2 PPARGC1A NFIX FERD3L RSF1 EPAS1 HDAC1 STAT4 TP73 TFAP2A LHX1 RUNX1 PKNOX1 ZEB2 NOTCH1 ZBTB7B PAX3 NFIC HMGB1 FOS MITF ARNT2 HIF1A BTG1 STAT2 GATA2 STAT1 ASCL2 HOXC6 NFKB2 SMARCA4 KLF4 GATA1 EP300 ATF1 MAFF TARDBP IFI16 BCL3 KLF2 ZFP36 HOXA10 EBF1 ETS1 SREBF1 FUS NKX3-1 SMARCB1 BCL6 ZBTB16 BRCA1 SMAD1 NLRC5 CREM PML NPM1 SRA1 NUPR1 STAT5A ID2 MTPN CTNNB1 CDKN2A REXO4 NKX2-1 MYC TF IRF6 HTT HNF4A GFI1 RCAN1 IRF1 POU2F1 GLI2 ALYREF NFKBIZ HOXA9 IRF8 SMAD2 TFCP2L1 RBCK1 CARM1 ELF1 RUNX1T1 ARNT CBFB HNRNPK IRF3 FOXL2 WT1 NFIA JUND ZNF140 TFEB CEBPD STAT6
Column: elife-39598-supp3.xlsx-Sheet1-BRAIN

Genes (96): HIBCH LACTB PDP1 ALDH1L1 AIFM1 CPS1 TIMCC ACAD10 ALDH18A1 MGST1 ACOT9 PDK2 PDK4 LDHA MCCC1 CKMT2 AKR1A1 ALDH1L2 CLYBL D2HGDH GCDH LDHB GK OGDHL GLUL L2HGDH FARS2 OXNAD1 PISD ALDH2 RIDA DARS2 GSTK1 GOT2 ACACA ACSL6 MAOA PDSS2 MSRA GATM KYAT3 ME1 MACROD1 ACOT7 LYRM2 HADH ACAD9 CCDC51 LDHD DGLUCY ACSL5 XPNPEP3 PCK2 ACADL PRODH2 MTRES1 TMLHE GPX4 GLUD2 MTFP1 GUF1 FAM162A THEM4 GLDC SUCLA2 AGK ALDH9A1 HDHD3 HSD17B4 IDH3A METAP1D GLUD1 ME3 ACADS AASS FAH DCAKD ACSL4 MMACHC ETFB COMT ALDH1A2 DMGDH SOD2 CLPX GPD2 CAT RHOT2 GFM2 DBT PLPBP ACSM5 DLAT GNG5 ECH1 NAXD
Column: elife-39598-supp2.xlsx-KLF2_target_genes-OTHER
Caption: complete list of KLF2 target genes which encode mitochondrial proteins can be found in **Supplementary file 2**  Mitochondrial KLF2 target genes obtained from the analysis of dataset E-MTAB-2365.These targets represent the common genes between the complete KLF2 target list and the mitochondrial gene list

Genes (10): HMOX2 HSCB NFU1 SFXN5 ABAT ACO2 BOLA1 NUBPL ACO1 IBA57
Column: elife-39598-supp2.xlsx-KLF2_target_genes-Fe-S_Clusters

Genes (7): IMMP2L TIMM44 DSTN IMMP1L CHCHD3 APOOL TOMM22
Column: elife-39598-supp2.xlsx-KLF2_target_genes-Structural

Genes (6): CYCS COX17 SCO1 SCO2 CMC1 COX7A1
Column: elife-39598-supp2.xlsx-KLF2_target_genes-Complex_IV

Genes (12): NDUFB5 NDUFS4 NDUFA1 NDUFB7 NDUFAF2 NDUFB11 NDUFA9 NDUFV2 NDUFB3 FOXRED1 NDUFA12 NDUFV1
Column: elife-39598-supp2.xlsx-KLF2_target_genes-Complex_I

Genes (25): MRPS35 MRPL23 MRPL19 MRPL47 EEF1A1 MRPS22 MRPL4 TSFM MRPS6 MRPS9 MRPL9 TRMU MRPL41 LARS2 MRPS11 MRPL46 MRPL37 MRPL15 MRPL22 MRPS23 GATB MRPS31 MRPL48 MRPL50 MRPS28
Column: elife-39598-supp2.xlsx-KLF2_target_genes-Mitochondrial_Translation

Genes (8): SLC25A36 SLC25A15 SLC25A19 MCU SLC25A51 SLC25A21 SLC25A5 SLC25A13
Column: elife-39598-supp2.xlsx-KLF2_target_genes-Transporters_cnad_Channels

Paper: PMC6379092
